Paper: PMC13770612
Source: Rummagene, which extracts columns of genes from supplementary tables. Genes are given as human symbols even where the study used another organism, and not in the table's order.

Column: mmc1.docx-2-Gene
Genes (20): MAP2K3 ACTG1 YAP1 TNNT3 MYL4 MYL11 TPM1 MAP2K6 MYL2 GAPDH MAP2K1 ACTG2 MYL9 TNNI1 TNNT2 MAP2K2 MAP2K4 MYL1 ACTC1 TPM2
